Paper: PMC12381304 (part 3 of 4)
Gene lists read by software from the paper's tables and supplementary files (Rummagene). Names were converted to human gene symbols, whatever the organism studied; row order is not kept.

Column: 41467_2025_63299_MOESM7_ESM.xlsx-FN-f_sQTL-Supplementary_Data_5b_sQTLs_identified_in_FN-f_stimulated_chondrocytes
Genes (1820): GALNT18, DELE1, CFAP96, DPH3, NUB1, MDFIC, EXOG, GCFC2, PREPL, DDX60, PRKD1, MRTFA, FAM20C, PBRM1, CHLSN, TMEM165, PGAP2, MGA, PTPRS, BTN3A2, GORASP2, EIF2AK2, FUZ, ACVR1, GCH1, CCDC159, BKGD, CPXM2, DAAM1, NGF, PARP2, GHR, FPGT, ROS1, IFI44, UPF3A, OMA1, CAMK2D, P4HA2, CFAP44, COG3, CCSER2, MAP2K2, PPARA, DNMT1, STEAP3, ATP11A, LSS, CDC42, UFM1, ZNF737, TDP2, CANT1, WAC, EIF2D, ALPK3, ZNF561, CERS5, FBXO42, CFI, GNPDA2, PIGN, LGALS8, DEPDC5, PIP4P2, KDM5B, TMTC4, ST3GAL4, STING1, NDUFAF1, IKBKE, BCAS3, CCDC158, PTGFR, ARFIP1, BANF1, ZNF761, PIDD1, ALDH18A1, DHRS4L2, GSTO1, POLE, MTIF2, SLC25A32, OSBPL10, GCOM1, SDR42E1, PRR16, AHI1, CD302, PLXNB1, NUP88, MAPDA, PARK7, CENPP, ZNF146, BNIP2, NBPF12, MPPE1, SERPINB8, BACH1, ORC4, DCPH1, EIF4G3, GLIPR1L2, UQCRB, PYGB, ELP2, ZNF585B, NMI, LIG3, ZNF397, TOPBP1, PGS1, WARS1, ZNG1A, PIK3IP1, COG6, KAT14, TRIM26, WIPI2, HSPD1, KIAA1191, CYP3A5, CD46, ZMPSTE24, DZANK1, FARSB, NBPF11, MTHFSD, RWDD2B, RBAK, ZNF37A, MEI1, PAM, SENP7, FGFR1, GRB10, ZNF141, RSU1, SRA1, MPDZ, ST6GALNAC6, ERICH1, GNPDA1, LRP8, DLG5, ZNF567, NFE2L2, SLC13A3, C2CD2, TMEM154, MTCL1, IL7R, DMKN, ZNF28, QSOX2, SPATA6L, IFITM2, PRMT7, TIPIN, TCP11L2, SLC9A8, TGIF1, GSS, SFXN2, N4BP2L1, YTHDC2, CTNNB1, NDUFAF6, MGRN1, ULK4, U2AF1L4, ORAI2, IKZF5, EEF1AKMT2, DDAH1, MTRF1L, GEM, ELP1, NUDT13, COL16A1, PDGFRA, GTF2H2, LMBR1L, KANSL2, PIGV, PPIL3, XYLT1, STK4, NAA38, EARS2, PLXNB2, ELF3, SLC25A37, PDZD2, MIS12, SPEF2, SRGAP1, IFTAP, CENPN, SORBS2, MEA1, ADTRP, MRPL18, CGGBP1, PCM1, GOLGA5, PID1, ZBED11, DEMA1, BPNT1, MYO10, FAP, ATF6, BABAM1, NPDC1, FURIN, NEMP2, FNDC4, BACC1, MGST3, PVR, NOS2, PARP9, PHF20, GPANK1, BOK, GTF3A, HLA-DMA, DPP7, QPCTL, PARP12, ATG7, HSPBAP1, CAPRIN2, ZFP91, CCDC57, TPD52L1, NRP2, GLUD1, EFNA1, MRPS18C, MRPL30, MTHFS, POFUT3, ALS2, ACYP2, C2orf92, GSDMB, SEC13, ME3, ZNF33A, NUP107, CCNL1, TM2D1, NPIPA1, PPP2R5E, P3H4, DTWD1, CD8B, NDUFAF7, RPE, SPATA22, LENG8, SDR39U1, MTHFD1L, GPX8, FYN, DHRS4, NQO2, ACSL3, ATP5MJ, HIKESHI, SRP9, HLA-DPB1, RNF216, ARMC2, CCHCR1, KLHDC4, SERPINB6, OGFOD3, STPG1, RPL17-C18orf32, CTSZ, SUPT5H, DDT, SMUG1, USP14, SEC24D, KIAA0040, YWHAH, GLTP, ITGB3BP, HPS4, AKR1C2, INTS8, TMEM87B, FNIP2, DISP1, MROH8, NXF1, NIPA2, PPIL2, HSPG2, SCRN3, TNIP1, EIF3C, SOD2, SLC67A1, FAM107B, TXNRD1, MRPL14, PKD2, PTPA, HLA-C, ST7L, RIC8B, BAG6, ZNF248, HSP90B1, GOLGA3, ESR1, PUS10, GABARAPL1, CCDC90B, PMS2, PLA2R1, PPFIBP1, SLC16A4, CYP2R1, ABCA10, TRIM13, B4GALT4, ZWILCH, UBL7, DENND11, CHFR, AKT3, ARHGAP24, GALNT9, CTH, PYM1, OS9, TTLL5, SLC35D4, FAM13A, ECI2, SLU7, RPLP0, DNAJA3, ADD1, TBCK, RBIS, RPAP1, SEPTIN2, PDCD5, TMEM263, MFAP3, PPFIA4, ZNF559-ZNF177, TP53BP2, TMED10, PLA2G4A, CFH, ASAH1, HINFP, TRPS1, BPGM, XPNPEP3, L3HYPDH, MGAT1, AP1B1, ZKSCAN1, VARS2, PXK, CPAP, TPGS2, MAP3K7CL, BATF, LDAF1, CBFA2T2, RMDN1, C9orf72, GGCX, TCP11L1, KIAA0586, SNX19, CRLF1, KANK1, SP100, ATP6V0A2, UBE2B, GANC, ECM2, NUPR1, CLDN15, POFUT2, ZNF234, SDC4, COMMD2, OSMR, MAN2B2, GTF2A1, GBF1, POGLUT1, ZNF354A, METTL25B, TSPAN10, PCYT1A, TIMMDC1, PITRM1, ARHGAP32, RCBTB1, PFKL, MATR3, NAALADL2, AVPI1, ASCC2, GUCD1, POLL, NMRK1, M6PR, SUN2, PDPR, RER1, CHAC2, GYPC, AXL, PROCR, ZBTB48, PRPF18, PLD1, ASB3, TACC2, MTMR7, RUFY1, SUN1, MATN3, ZNF615, ADAMTSL3, ARID1B, ABCC4, DNHD1, IQCB1, POM121C, CLCN6, KHNYN, CIP2A, CDH13, CD22, ENTPD7, MICU2, CBLB, LTBP4, PSORS1C1, CALD1, TOX4, METTL13, EIF3M, PDXK, CFL2, ZC3H12C, GCKR, ENOSF1, PTGR1, ZNF254, COX16, CAP1, DPP4, SLC35A5, ABTB1, VIRMA, IBTK, TYW1B, ACLY, GPR161, AKAP3, LPP, TRIP12, BCAT1, ZNF160, LCMT1, TGFB3, ERAP2, GTPBP10, USP53, RGS5, CLP1, POP5, GLCE, WASF3, DMAC2, DDB2, ARL6IP6, KIF2C, LSM14B, PRMT1, SH3YL1, IL17RA, UGGT1, CEP192, SH3BGR, ACADM, USP47, MIPOL1, RERG, MFN2, GCLM, CUEDC2, KCNMA1, CNOT2, ELOVL7, ANAPC16, TTC3, ITGB1BP1, MVP, VPS53, ELP3, LRRC27, HTD2, SP110, ADCY2, ADIPOR1, NOL10, LPCAT1, IFI44L, ZNF264, CAMTA1, CYB5R2, ZNF605, RRBP1, BOC, ZNF875, POLR1E, FANCL, ZNF791, SRP54, DTX2, CSGALNACT1, TBC1D22B, COMMD4, STEAP2, ELMOD2, TNK1, THBS2, PSPC1, ERBIN, PATJ, WDHD1, ERAL1, NBN, STRADA, ETFA, FUOM, UBE3B, RHBDF2, TMED5, POLD3, ZNF585A, MAP2K3, ATP5PF, TAPBPL, RASSF8, FASTKD3, TPP2, CCT7, MRNIP, LRRC1, APOL1, FKTN, POLR2H, SMPDL3A, LRMDA, WSB1, NSFL1C, PRPSAP2, DENND5A, DIDO1, TRMT61B, FDPS, PRKRIP1, SAR1B, AMTN, TVP23C-CDRT4, AP3M1, MX1, GOLT1B, MTG2, CAB39L, HMBS, TBC1D23, GFPT2, DHRS1, HLA-DRB1, CCDC125, TMEM175, TRIM4, PXYLP1, PLD3, MAPK8IP3, GTF3C2, MCC, SAT2, PI4KA, ZNF180, NAP1L4, CLIC5, RGPD6, KDM4C, HMGCR, GRK5, COA6, HOXA5, CYB5R3, MIB2, EMP2, MST1, DCUN1D4, TRIP10, ADAR, PSMA4, RAD52, LRBA, GCNT1, ENDOV, C6orf62, STK38L, C1orf174, FAM114A2, TMUB2, NTPCR, COX15, LEPR, RECQL, STON1, ATM, ACBD4, SHF, SCRN2, NFRKB, GOLIM4, SULT1A1, GCAT, ATP8B2, AKR1A1, DDX39B, CDON, TPRA1, PIWIL4, COL11A2, FCRLA, CCDC82, EFCAB13, TIMM10, SPART, MTNAP1, EBF1, FAM221A, IFT88, OXR1, TMED4, NSF, MBTPS1, NIBAN2, CENPQ, TMEM116, WDR27, C1QTNF6, CEP44, AGPAT1, GSAP, PCNX4, TSFM, PNKP, CMC2, RNF8, SMPD1, DGLUCY, BRD9, AHNAK, DBF4, TATDN3, GLYR1, ARL14EP, RBM19, UBE2J2, SMCHD1, ZNF266, CES1, CYP24A1, ZNF528, MYO5B, EFHB, HPS1, TVP23C, CRPPA, NOB1, UAP1, RND1, COX17, ZNF221, ITGAV, HMGN4, CC2D2A, PHF21A, ASB1, SPATA20, PPP1R14C, NRDE2, PRCP, LDLR, UBE4A, POM121, NDUFAF2, SGSH, GBP2, CRELD1, AGBL3, TAP2, MRPS10, KANK2, THBS3, SEC16A, UGGT2, KANSL1, FGD5, CPED1, DDX60L, ZSCAN26, TBC1D5, DPY19L3, ALG8, SH3BP5, CDC7, TCTN3, SAMD4A, C1GALT1, FAM114A1, PMM2, RSRC2, LSM6, NTN4, VGLL4, CMIP, FAM120AOS, SMOC1, CDC26, RABEP1, KLC1, DERL1, CFLAR, MED17, SLC9D1, KLF3, SPG7, CHKB, CCDC91, SDCCAG8, AOPEP, USP8, MARVELD1, THOC5, CBR4, SNUPN, ARL13B, HLA-F, POLE4, KLHL24, KPNA1, INTU, ZNF211, STK3, SFXN4, ZNF765, ODF2L, IGHMBP2, SULT1A2, ZNF439, LRRFIP2, NEK3, LIMCH1, WARS2, MYO5A, TDG, LPAR1, SNW1, LOXL2, COX4I1, RNH1, GCC2, SIPA1L2, PRKAR1A, SLC19A3, CXXC5, APOL3, ARFGAP3, PM20D2, PPFIBP2, ATP5IF1, ZNF577, ENGASE, PEX2, RMND1, MCM3AP, LRRC23, TMEM63A, LEPROT, EEF1AKMT1, WDR11, ASNS, PIKFYVE, HADHB, MELTF, IMMP2L, SIRPA, FRA10AC1, TGDS, GSTT2, MT1G, ZNF568, COG7, AP3S1, ZNF23, MRPS35, NSA2, FBXW8, SNU13, SNIP1, ICAM1, HYCC1, IRAK4, DUSP6, CD164, TTC19, ZSCAN21, PTK2, SLC35B3, NLRP1, PMF1, IFNAR2, RARRES2, STYXL1, GHITM, ZNF600, SLC25A26, GOLGA6L4, RUBCNL, TMEM230, EIF3G, ZNF155, CENPU, DPY19L1, MECOM, UMAD1, NAAA, ZNF232, ETFDH, CCDC9, NCAPD2, PRRC2C, AS3MT, MRPL27, KIF3A, PTGR2, IL1RAP, TGFBR3, COPB1, TTLL3, GRAMD1A, CDK5RAP1, EEF1AKMT3, RNF13, MRPL43, IFT22, ANKRD36, GOLGA1, MSTO1, UQCC6, CHCHD7, MIMS1, THAP6, SUCLG2, MAD1L1, ETAA1, HDLBP, SPTLC1, OSER1, ANKLE2, NUP50, VPS37A, MAMDC2, SLC39A14, CALCOCO2, VSTM4, AKR1C3, GALNT15, NSUN6, TBC1D17, NUP98, HINT1, SETD9, CASP3, ZNF438, NADK2, DRC11, IL17RB, SAMD9L, MYO15B, ZSWIM7, FBXO9, PARP14, SLC1A5, TEFM, KCNK5, ACAN, WDPCP, LGMN, GLDN, ATXN2, NDUFV3, MRPS28, MPRIP, DENND2B, TLK1, RPGRIP1L, POMT2, AKIP1, SMPD2, VPS33A, CSNK1G1, NOLC1, MAD2L1, AMACR, TMEM45A, PRKG1, IL10RB, HEATR5A, ETS2, PDIA3, SNRPB2, RPL9, RAB31, SRBD1, CTNNBL1, PRH1, DROSHA, ABCD4, UGP2, ZNF496, NDUFA3, STC2, SLC2A10, SMIM19, FAH, ITGA11, NIPSNAP2, MVK, CD82, RABGEF1, INPP4B, CCDC141, ZP3, ZNF45, NAB1, ANK3, STEAP1, CLIC6, DRAM2, SYNJ2, NCOR1, DYNC2H1, DZIP1L, ZNF558, ZNF84, ZNF839, TCAF2, ADHFE1, PHLDB1, APLP2, RNF123, CD58, EIF2A, COL10A1, ZNF25, RAF1, FAM47E-STBD1, ZNF559, PRELID3B, ALDH1L2, RSPRY1, LY75, NADSYN1, DNAAF5, UROS, TLR2, TBC1D31, LAMC1, VHL, NAV1, PIGP, PDGFRB, CCNY, KLHL5, MTERF4, CCNB1IP1, DPH6, MAN1B1, SMC2, BCL2A1, ABCC3, PRKAG1, USP6NL, MIX23, PHIP, AMPD2, BMERB1, PGM2, DNAJB6, HLA-A, TTC21B, ZNF880, MKKS, ATXN2L, TPR, ARL6IP4, UEVLD, LSM2, TMEM216, ZDHHC4, IMPA1, CCDC92, POLI, NIBAN1, GOLGA8N, MAN2C1, SLC44A2, ZNF589, CPSF4, EXOC7, DICER1, CYP51A1, TULP3, DDX41, FBLN5, IFNAR2-IL10RB, BFAR, MIA, BOD1L1, FYCO1, ANKRD36B, YBEY, ATL2, TYW3, AGAP4, DDX51, SLC38A1, ARSJ, GSKIP, IVD, FLCN, MINDY1, PRKD3, PLEKHG3, CNN2, HADH, SEH1L, PARL, IRF3, IFT46, DPY19L4, TAF1C, COBLL1, CFAP263, DIS3L, MRPL24, NDUFS3, CLHC1, RAD51B, ZNF680, ALDH3A2, CEP250, TFRC, TBC1D1, NPC1, NOC2L, SEC23B, ZNF223, SEC31B, RCN3, TAS2R14, SIRT3, PLPP5, XAF1, NT5C3B, PRG4, TUBB6, YES1, GPR135, FAT1, TOR1AIP1, PDHX, DARS2, DENND2D, SNX16, PICALM, ANKDD1A, CARD8, EP400, NBPF26, MRPL37, C2orf76, ERC1, STX2, PRPSAP1, DDX11, DUSP16, H6PD, FAM120A, AKR1B15, RASA3, INPP4A, STX1A, RPS9, MLX, ABR, WASHC3, BTN2A2, MYSM1, QTRT2, SDCBP2, ZNF85, ADAM15, GABPB2, STARD3NL, SERPINB1, NME7, DRAM1, NPNT, HNRNPK, TTC7A, LOC107987423, ZNF226, MPHOSPH8, IFITM1, BANK1, RFX8, ZNG1B, LINS1, ACBD6, SELENOF, PLD2, TESK2, TRAF3IP2, AMPD3, SP3, PFKP, PSMB8, TAF1B, NDUFS5, ANLN, ITPR3, GPC5, INTS12, CHURC1, RFTN2, TAF6, SEPTIN9, CIMAP3, SMAP1, SLC39A11, PLGRKT, HLA-DPA1, HERC3, PSMF1, EPSTI1, TMEM106C, SSPN, PLSCR1, HEG1, UQCC2, NSUN4, CNOT9, TRMO, SLC43A3, ALG11, OPA1, SENP1, PPIG, PRKCE, NTAQ1, SERGEF, IL16, C10orf143, DMTF1, MTA2, PKP4, MAPRE1, BCL9L, NGEF, DYNC2I1, PTER, HBP1, CHI3L1, CATSPER2, CLEC2D, HAAO, IL1R1, PIGQ, PRELID2, ENPP2, RAPGEF2, AP3S2, ABCC1, ECHDC1, GUF1, C1orf54, LHFPL2, ANKRD16, SULF2, MUC1, COLEC12, MAPK8, MMS19, ZFAND4, TFIP11, TM2D2, PWWP3A, MRAS, CABCOCO1, SLC35E2B, PGAP1, TAMM41, CADPS2, ERCC6L2, PNPLA8, NPIPB2, ZBED8, IFI27L1, NDUFV2, ELOC, NUCB2, RIN2, FGD6, MZF1, PSMD13, RNF181, HIVEP2, TRPC4AP, CHSY1, RWDD3, CTSD, GOLGA8A, NUMB, DNAJC21, CTBS, PDK1, POLR2J2, COPS3, DECR1, WIPI1, MNMIP1, DXO, SYPL1, STAU1, CANX, MAX, ZNF648, RFWD3, RBM25, ULK3, HLA-G, DNER, SRFBP1, PTTG1IP, RPL3, ABCF2, UBE2D3, RPP40, CARS2, WDR19, UNKL, NSUN2, AK9, AKAP13, NACAD, MLF1, ALG14, MTUS1, NT5DC2, CD151, MRE11, CHURC1-FNTB, TKFC, SPTBN1, NUP43, PIGF, ZBTB35, SMC4, PXDC1, SPATS2L, PCOLCE2, MICA, RAP1A, IFT122, PRKCD, NMD3, HLA-B, MRPL51, ETV6, CFDP1, CYP4V2, ELOVL5, SLC35A3, PLEKHM1, PACRGL, ZNF283, TTC23, ULBP2, ZNF717, WFDC3, DCTN4, PRKCSH, SERPINI2, MKLN1, COL6A3, SEC14L1, SNX25, DYRK4, ZNF429, POC1B, IL17RC, STAT6, DUSP18, RPH3AL, GALNT8, GGA3, MATN2, AURKA, STXBP4, SETD4, AIRIM, TMEM141, ZNF320, ARL17A, ZNF276, CYSTM1, APIP, ZNF79, PUS3, KRI1, ADIPOR2, SLC16A7, CHEK2, STX8, PSMB9, GSTT2B, PHACTR2, ASCC3, PAPSS1, RPL12, BNIP3, ZBTB1, CEP63, ABCA5, NOM1, FHDC1, GLRX, ARSB, MARCHF7, CLN8, ACP6, SEC22C, KTN1, WWOX, ASAH2B, ARL16, CRLS1, IFI16, GPR108, UPB1, RNF24, TBC1D7, TNFRSF1A, BMP2, ZBTB20, FIGNL1, RNF144B, CCDC50, HELQ, FAM228B, SDK2, ITGB8, BCKDHA, LYSMD3, SAA2-SAA4, PIEZO2, NNT, DRC8, C9orf78, ZNF107, CLSTN3, CASP7, L3MBTL4, NDUFA10, ZFAND1, C15orf40, RND3, ABCD3, PPOX, BBS4, S100A1, DMAC2L, TMEM237, PHTF1, NBPF3, SGTB, SYNE1, CCDC32, FKBP7, STON1-GTF2A1L, APTX, CENATAC, SEC61A1, ZDHHC6, TMBIM1, RALGAPA1, NME6, FRY, INSIG1, MEGF8, R3HCC1L, ZBTB7C, SFXN3, ZBTB25, SLC17A5, MTRF1, TAF11, VPS11, CCDC149, INTS4, RPLP2, CHPF2, GOLGA8Q, TDRKH, CRLF3, PRDM2, PAX8, USP36, RPS20, SLC11A2, NEDD1, TEP1, UTP6, POLN, MITD1, ZBTB38, CNIH4, POLD2, RPS2, CCDC66, IL36B, TM9SF3, CHST15, LZIC, RSRP1, MADD, ZNF665, NPIPB13, KRIT1, CASP8, GFM1, PTRH2, SKIC3, THYN1, SETX, ST3GAL3, ZNF718, TBX18, EIF3E, C19orf53, EIF5, CTSB, CYREN, XPC, F5, ERO1B, SLC39A13, SCAMP1, PRRC2B, SERPINA5, ARIH2, BARX2, COX14, CAST, RRP15, BET1L, USP16, SIRAL1, ENTPD6, ZNF493, PLA2G2A, HNMT, ITPA, NDUFB2, ZNF83, FLOT1, RAP1GDS1, NOD1, FN3KRP, ITGA1, ACADVL, SLC35G2, ZNF793, HECTD1, LARP7, SDHA, CWC27, RIMOC1, GBP3, PSD3, RNF149, SS18, TMEM220, KLHDC3, DCAF6, RIPK2, GOLGA6L9, CEP20, SEC14L6, TMEM98, RBL2, ATAD2B, MAEA, LPXN, CPNE3, BBS2, SLC2A1, LGALS3, AKAP11, CLIP4, CLINT1, ZNF410, FAIM, ALKBH2, GNA12, SNX24, CD55, IFT172, YIF1A, TRIM2, CATSPERE, AEBP2, OPTN, TSC1, SEC61G, SYNC, MEAK7, CDK7, FRS2, ZNF419, INO80B, EML1, FBXL17, MAP4, RNF185, TNFAIP2, MMAB, NDUFA12, STBD1, BCS1L, ERMAP, MLKL, MRPL11, SEMA3A, PLEKHB2, MEGF10, PAAF1, ZNF217, MBD2, RHOC, COL15A1, RPL31, CSGALNACT2, TRAF1, TOB2, S100A13, NUP85, MCTP2, SZT2, TNS3, PIGL, PHOSPHO2, CRTAC1, RABGGTB, BTN2A1, ZNF91, IPO4, TLR1, THADA, GTF3C6, CDKL1, FANCA, DOC2B, ATXN3, BDKRB2, ZNF286A, TMEM18, NDUFA9, POMZP3, CALU, TAB2, EML4, XRCC4, OAS1, SLC38A9, ATP5MC1, TJP1, ABI3BP, TTC12, AEN, MOK, EIF4ENIF1, LARS1, CCDC93, PSMD7, ERGIC3, CEP57, VMA12, SLCO3A1, WASHC4, CTBP1, DHX32, POC5, DYRK3, ATF1, ZNF584, PLA2G4C, FKBP11, UBE2I, ERLEC1, TMEM68, SNRPA1, UNC119B, KIAA0753, MRM2, SYNRG, ASPH, SPECC1L, HDAC3, RHOQ, PRDM5, SBF2, NMRAL1, ATP5MK, TSGA10, SLC39A1, PFAS, PPIE, CPNE1, PILRB, GGCT, NQO1, ACTR1B, CGNL1, AACS, NUDT2, ELMO2, OVCH1, VNN2, ZNF391, ZNF655, FGF7, ELK4, SIRAL2, BTN3A1, SCAMP3, TRPT1, LAMTOR4, SCMH1, FXR2, CCDC117, UNC50, TRIM39, WWTR1, CFL1, ABCB9, TBCE, TCTN2, TCEA3, RETREG1, DCLRE1C, AGO4, DENND3, STARD13, TMEM128, GSTO2, NPHP3, CDH23, FEZ1, GOLGA8B, DGKH, RIDA, MRPL44, USP33, YIPF1, PPP1CB, XRRA1, ZNF69, IP6K2, MALRD1, SLC35F6, HHIPL2, JKAMP, NDUFB1, SMIM7, POLA2, MTHFR, ERAP1, C11orf24, COA1, ZNF428, THUMPD3, CDK11A, PPT1, NARS2, DNALI1, CFAP69, PHF11, CDNF, CD44, RNF6, MIOS, FLVCR1, SGF29, CREB3L2, CTBP2, USP20, CBY1, HACD4, DNAH11, PDXDC1, ESPL1, ZFYVE19, ARHGAP12, SNX4, SPOP, GPATCH2L, MCOLN2, SRP14, FPGT-TNNI3K, MUTYH, RAP1B, THRAP3, HPS5, BIVM, UBR4, OLA1, COA8, TBX15, UVSSA, ANKRD36C, SHMT1, GEMIN6, MRPL21, LMAN2L, RPS24, CCDC122, COX20, AP2S1, SCFD1, VPS13B, ARHGEF39, FAM120B, SLC30A6, PLEKHA1, FECH, PPP4R3B, EXOSC9, ANKRD26, PPA2, DUSP11, CSRNP1, GNPAT, CAPG, USP12, ZNF738, DBI, ADORA2A, ZNF667, SUMF2, APOL2, FHIP1A, FASTKD2, CEBPZOS, IFI27, INPP1, UBAP2, SH3TC1, FKRP, URGCP, IFRD1, ZFYVE27, LRRC37A2, B3GAT3, UBC, UQCRH, ZNF852, RBM23, IFT57, CPT2, ZFPM2, RUNX1, WASHC2A, CRMP1, PSME2, PPIP5K2, EFCAB14, MPP3, COQ7

Column: 41467_2025_63299_MOESM7_ESM.xlsx-FN-f_sQTL-Unnamed_1
Genes (1815): MIMS1, TNIP1, DMAC2L, IFITM1, PDXK, HLA-G, ARHGAP32, PGAP1, IL10RB, CYP51A1, SMPDL3A, ABCC3, COBLL1, DIDO1, ODF2L, IMMP2L, AKR1C3, GOLGA6L10, RABGGTB, ZNF248, COG3, XYLT1, ZNF737, ZNF180, ATP5MJ, RND3, ITGB3BP, SULT1A2, ZNF648, PHIP, MRPS35, C15orf40, LRRC1, DNAH11, EXOSC9, CABCOCO1, PPP1CB, ICAM1, AGAP4, ALPK3, MRAS, ATG7, ZNF283, ZNF83, CEP63, TMEM165, INTS4, TRMO, IFT122, WARS2, ZNF211, SP3, PLPP5, ELOVL5, ITGB1BP1, CEP192, GPX8, UBE2D3, BFAR, ELP2, SPOP, VSTM4, SPATA20, ACADM, COA1, CDK5RAP1, TMED10, C9orf72, KIF3A, IFI44, OXR1, NAP1L4, ZNF429, ATM, CEP44, FAP, PRDM5, IL17RC, LRRC23, CASP3, HHIPL2, SLC25A37, MICU2, APTX, WDPCP, DHX32, MYO15B, MX1, HYCC1, MAD1L1, ELP3, SPART, YTHDC2, ERAP2, DPH6, GTF2H2, USP47, ADAM15, CHKB, DCTN4, TBX15, GALNT8, GCLM, MINDY1, SEC61A1, PARP2, MUC1, RPAP1, CHEK2, MRPL21, MEGF8, CDH13, CRLF3, CHLSN, CXXC5, TSC1, ZWILCH, SEPTIN9, RSU1, SIRT3, GPR135, UQCC2, GUF1, CARD8, SLC35D4, NEMP2, ADD1, STX2, SEC16A, IFI44L, SEMA3A, SUCLG2, MAPDA, HSP90B1, ZNF589, ULK4, CD22, MTHFSD, COX17, STARD3NL, LGALS8, SLC35A5, DNAAF5, RNF24, FRA10AC1, POM121, IL7R, SLC30A6, PDGFRB, TSFM, CENPN, SORBS2, COL11A2, LEPROT, HAAO, MRNIP, FAM114A1, TRAF1, POGLUT1, GALNT18, DDX39B, FKBP11, SLU7, COL15A1, RIMOC1, ALKBH2, SERPINB8, GOLGA1, ADTRP, SEC61G, FBXO9, WDHD1, DELE1, METTL13, PMS2, PLEKHB2, TTC19, GOLGA8A, CTNNB1, CLCN6, CTSD, UMAD1, HLA-DPA1, PHACTR2, C2orf92, SMUG1, HLA-C, PHOSPHO2, MAN2B2, WAC, PITRM1, IFNAR2, CALD1, PRELID3B, POLD2, LMBR1L, PDPR, SLC38A9, MRPL30, EMP2, ZNF655, FBXO42, YIF1A, ATP6V0A2, UBC, ATXN3, NUP98, C9orf78, FHIP1A, PGAP2, PEX2, UPF3A, C2CD2, DIS3L, MATN3, C1orf54, ERO1B, FGFR1, DNHD1, METTL25B, IFI27, MTHFD1L, KAT14, INO80B, SMCHD1, LY75, PTTG1IP, PDZD2, GGA3, SPG7, PIGQ, NUPR1, WWTR1, NBN, DHRS4, ACYP2, AOPEP, PLSCR1, OSMR, PRKD1, EIF2A, STBD1, STK4, PKD2, ARL6IP6, ASB1, S100A1, THBS3, RBAK, TRIM13, FGD6, TBC1D5, ZNF223, GCC2, SNRPB2, STC2, CCDC91, CPNE3, PCOLCE2, EML1, RASA3, SP100, SERPINI2, INSIG1, ABR, INPP1, CDK11A, HINT1, ZNF585A, PRKAR1A, BCL2A1, PTGR1, RPS2, CD46, PSD3, GFM1, KANSL1, MALRD1, KANK1, LRP8, MLF1, STX8, TOB2, GPANK1, PARP12, FARSB, UEVLD, BACH1, MAEA, SRP54, LPCAT1, CGGBP1, NOS2, NSUN4, IFNAR2-IL10RB, SEH1L, CCHCR1, TTLL5, TMEM263, PUS10, NARS2, NRDE2, CHPF2, FBXW8, SPTLC1, ZFYVE27, MPPE1, PAPSS1, SPATS2L, GTPBP10, TLK1, SLC9D1, CTBS, AKAP13, CWC27, TRIM39, CCDC159, CYREN, SPEF2, DDX60L, PICALM, NCOR1, ZSWIM7, ABTB1, MEI1, FAM107B, IKZF5, TAF1B, CALU, DPY19L1, HPS5, STK3, IBTK, PLD2, COQ7, HNRNPK, DDT, IL1RAP, LIG3, CNIH4, HLA-DMA, RIPK2, ZNF69, MST1, GSTO1, NDUFB2, FAM114A2, TMEM68, GNPAT, MLX, B3GAT3, CARS2, SLC19A3, CCDC50, GLUD1, ASNS, EML4, HNMT, VHL, ZNF665, THRAP3, NPIPB2, FAT1, SCAMP1, VMA12, ZNF234, MGST3, ZNF320, MIS12, MAN1B1, LPAR1, TGDS, SLC9A8, MIX23, ANKRD16, CYP24A1, ETAA1, COMMD4, NIPSNAP2, DECR1, SMAP1, VARS2, CCNB1IP1, RPS9, POP5, PATJ, IFT57, ANKRD26, APOL1, IFT172, TLR1, APLP2, TM9SF3, PIK3IP1, AKR1C2, CEP250, PIDD1, FHDC1, TCP11L1, ABCC1, CCDC141, CFL2, KLF3, RIC8B, GBP3, NUMB, DXO, CCDC9, EIF3C, MRPL24, SSPN, FUOM, ACP6, RGS5, GEM, DRC11, PPP2R5E, HSPBAP1, CSGALNACT1, CENPP, TTC23, SNRPA1, NBPF26, WFDC3, AGPAT1, SLC17A5, RAP1GDS1, BABAM1, TBC1D31, SIRAL2, CES1, NDUFAF1, RABGEF1, ZFAND4, ASCC3, ACTR1B, ZNF615, SNX4, SERPINB6, DENND2D, CYP3A5, MRTFA, NAA38, ZDHHC4, PIKFYVE, OPA1, UGP2, ERGIC3, ASAH1, PYGB, CLDN15, MAP3K7CL, MFAP3, BCL9L, SLC39A13, DNAJA3, ST6GALNAC6, PHF20, ABCC4, USP16, ZNF791, SENP7, STYXL1, SLC67A1, DLG5, MAX, BCS1L, CAPG, ZNF266, UQCC6, ZBTB48, ELK4, CERS5, FUZ, CHSY1, ASAH2B, MPHOSPH8, RPE, PLXNB2, EIF5, TAPBPL, KLHDC3, PGS1, UPB1, POLE4, RCN3, USP6NL, CANX, THAP6, ACAN, GLYR1, GPR161, KTN1, FCRLA, THOC5, ARSJ, MEGF10, CHURC1, EIF2AK2, LTBP4, RPL12, VIRMA, TRPC4AP, KPNA1, CSGALNACT2, RABEP1, KANSL2, TCAF2, ZNF155, SLC16A4, LPP, MCC, ZNF493, WSB1, PDGFRA, PRRC2C, CLIC6, NADSYN1, UFM1, MTHFR, PSORS1C1, LGALS3, BAG6, CNOT9, PTGFR, SH3TC1, PPP1R14C, TATDN3, NBPF12, CD55, PAAF1, FLCN, UBE4A, TM2D2, FAM120B, DRAM1, THYN1, NDUFA10, ELMOD2, LARP7, MBD2, FASTKD2, BOD1L1, NTPCR, SNUPN, RPGRIP1L, RAF1, UBE3B, SLC39A11, TNS3, OMA1, KANK2, AIRIM, NMI, CYP4V2, CFAP263, THBS2, RPH3AL, VPS37A, CYB5R2, STON1, BKGD, RECQL, IRF3, SPATA22, SPATA6L, AKR1A1, MAP4, DDX60, SFXN3, USP36, FKRP, FAM228B, IQCB1, KLHL5, RPS20, TXNRD1, TOR1AIP1, SRGAP1, PRPSAP1, TMEM230, MKKS, EXOG, SELENOF, PRRC2B, ST3GAL3, GCOM1, ULK3, NPNT, PHF11, MELTF, ECM2, PRH1, INTU, STEAP2, GSDMB, NME6, EFCAB13, ABCF2, RND1, DDB2, SYPL1, NOL10, CFAP96, BANF1, CD151, RSPRY1, CHCHD7, HLA-DRB1, DUSP11, ELOVL7, ERMAP, LEPR, ATP11A, CRPPA, NDUFA12, CCDC32, ZNF600, SAR1B, SNIP1, TYW3, KIAA0586, CHURC1-FNTB, TTC7A, BOK, TOX4, PMF1, WASF3, MRM2, GOLT1B, GFPT2, HINFP, HLA-F, CLSTN3, MRPL14, B4GALT4, HTD2, HIVEP2, TAP2, MRPS10, IFITM2, ECI2, ZBTB35, KHNYN, ATL2, EP400, RAP1A, CHAC2, UBAP2, ETV6, PSMA4, LRRC27, ZNF79, C2orf76, EEF1AKMT3, SLC39A14, MRPL11, MLKL, XPNPEP3, SLC35B3, MYO5A, PDXDC1, CC2D2A, CTBP2, NMRK1, PDK1, PRPF18, ZNF585B, INTS8, MTUS1, AKAP3, NUP85, SH3BGR, UQCRB, CPXM2, QTRT2, ADAMTSL3, GBF1, TMED4, PLA2G2A, POMT2, SYNRG, ARFGAP3, PLGRKT, DPH3, PRKAG1, HACD4, SUN1, SDCCAG8, AP1B1, ITGB8, NBPF3, OVCH1, IL16, IFRD1, ENDOV, RIN2, SLC25A26, GGCT, ZNF23, NADK2, MPRIP, BCAS3, TNK1, MRPL37, CCDC93, VPS13B, BPGM, FANCL, PRMT7, IMPA1, ARL6IP4, PFAS, POFUT2, TTC21B, TULP3, ANKRD36B, UTP6, ZNF568, ZFPM2, ZC3H12C, GCKR, RPP40, SLC35F6, PIGP, MMS19, MARCHF7, CLHC1, ZBTB20, DDX51, ATP5IF1, YIPF1, PRR16, DENND3, SULF2, PPFIBP1, CCDC57, CRLS1, ITPA, TMEM45A, HLA-DPB1, ANKLE2, PARP14, SFXN4, HIKESHI, ZP3, KDM5B, ZNF559-ZNF177, HPS1, MAMDC2, SAT2, DTWD1, MRPL43, CSNK1G1, UGGT2, HOXA5, RSRP1, TJP1, RARRES2, CCDC90B, RALGAPA1, IFTAP, DMKN, CPSF4, PPIL3, LIMCH1, KCNK5, SLCO3A1, GCNT1, CAMK2D, AHI1, MYO10, SEC13, PXK, CFLAR, NGF, PIWIL4, ELMO2, BOC, GLTP, COPS3, IP6K2, ZNF254, PTPA, NDUFA9, LYSMD3, PXDC1, ATP5MC1, CDK7, NAV1, CEP20, CLINT1, SDK2, NIBAN2, ZNF667, GHITM, TMEM216, ELOC, MAP2K3, CTBP1, FBXL17, VPS33A, ZNF428, PROCR, SRFBP1, HLA-A, ARHGEF39, COX15, SPECC1L, AS3MT, M6PR, RPL3, AGBL3, STEAP3, PPA2, THUMPD3, ZNF496, U2AF1L4, TRIP10, KIAA0753, BRD9, RNF123, ZNF28, ASCC2, ST7L, C1orf174, UBE2B, COL16A1, UGGT1, BIVM, SEC24D, BPNT1, WASHC4, NOC2L, ZNF852, AK9, TPP2, GNA12, ACBD6, COG7, EEF1AKMT2, TPGS2, BCKDHA, DPY19L3, ROS1, ZNF226, CDKL1, CMIP, FPGT, TAB2, ZNF880, DNMT1, PBRM1, FYN, QSOX2, POC1B, CCDC125, GOLGA3, FANCA, SLC25A32, NSUN2, MUTYH, ZBTB7C, DAAM1, RFX8, CBLB, CEBPZOS, CFI, MCTP2, MFN2, DENND2B, ZNF584, SMIM7, PPIE, HSPG2, TDG, XPC, ZNF264, CENPQ, FAM120AOS, ZNF410, TAF1C, NDUFS3, FLVCR1, IGHMBP2, VGLL4, TRIP12, SMIM19, SGSH, NDUFB1, ADORA2A, TACC2, DHRS4L2, CBR4, KDM4C, USP20, PARK7, SLC16A7, ORC4, SRP9, NFRKB, BTN2A2, GCH1, ENOSF1, CCNY, SIPA1L2, COL6A3, SPTBN1, CPAP, CATSPERE, MTMR7, PNKP, BATF, UBE2J2, KIAA0040, FAM20C, HDLBP, USP53, MTNAP1, DGKH, PTK2, GYPC, CRMP1, BCAT1, SNX25, SYNE1, TMEM116, RNF216, POLN, RUBCNL, DGLUCY, USP14, PPIL2, TMTC4, NOLC1, ZNF528, OSER1, RERG, JKAMP, ZBTB38, PSMB9, SAMD9L, GCFC2, APOL2, CEP57, MIPOL1, AURKA, GOLGA8B, STON1-GTF2A1L, CREB3L2, NDUFV2, BACC1, SHMT1, DYNC2H1, FASTKD3, SP110, PSMF1, ITPR3, RNF149, PHF21A, XRRA1, EEF1AKMT1, GSTO2, SEPTIN2, SLC35E2B, PPP4R3B, BTN3A2, PRELID2, ANKRD36, ZFAND1, GUCD1, UNKL, MTHFS, PPOX, TEP1, MBTPS1, ACBD4, STING1, SNX16, PPIG, NT5DC2, MTRF1L, LINS1, SCRN3, PRKCE, PKP4, DYRK4, CTNNBL1, ITGA11, FLOT1, RPLP0, RFTN2, ATXN2L, ZNF561, GTF2A1, NDUFAF7, MCOLN2, NDUFV3, RAB31, FURIN, ZKSCAN1, HPS4, IFT88, RNF6, CDC7, MAP2K2, ADAR, ABCA10, TBCK, NME7, NDUFAF2, RAPGEF2, EIF4G3, SLC2A10, APOL3, SAA2-SAA4, ZNF85, GLRX, KLHDC4, IFT22, HEG1, PRG4, FAM13A, EXOC7, AP3S1, CATSPER2, EPSTI1, TNFAIP2, HADH, HBP1, BET1L, PDIA3, GCAT, LOXL2, PYM1, PPARA, ZNF286A, ACVR1, NPIPA1, LMAN2L, ETS2, ACLY, MED17, TDP2, COX16, CADPS2, S100A13, ANK3, CGNL1, GORASP2, DCLRE1C, THADA, SRP14, CSRNP1, GOLGA8N, ARL17B, DMTF1, RHOQ, BDKRB2, TAMM41, H6PD, ETFDH, CD302, NQO1, ENPP2, HECTD1, SNX19, TMEM63A, ARL14EP, DARS2, SDR39U1, UNC50, CRLF1, ZNF793, IL36B, ULBP2, ELP1, UAP1, TBC1D23, CAP1, POLE, PHLDB1, TBX18, TSPAN10, NOD1, AEBP2, CUEDC2, FDPS, ZBTB1, LSM14B, MDFIC, LPXN, ARMC2, TP53BP2, IVD, CCT7, NEK3, CDC26, ZNF559, GSTT2, BTN3A1, CDON, BARX2, RAD52, AKR1B15, WDR11, INPP4B, CCDC149, URGCP, AMTN, CD58, NOM1, MVP, SMOC1, SEC22C, INPP4A, PRCP, ZNF221, AP3M1, GSS, CTH, USP12, NIBAN1, PSPC1, SDR42E1, KIAA1191, DNAJC21, SLC1A5, P3H4, DMAC2, L3MBTL4, NTAQ1, ABCD3, ZMPSTE24, F5, EFNA1, PFKP, AMACR, HMBS, MIA, SEC14L6, ETFA, NUDT13, CCDC117, CHFR, ESR1, OPTN, GTF3C2, STARD13, FRY, OGFOD3, LRBA, NMD3, SENP1, MVK, ZNF391, MICA, TMEM87B, ZDHHC6, PCM1, CFL1, FXR2, NTN4, KRI1, DNALI1, HELQ, SLC39A1, RHBDF2, PIGV, COX20, IL17RA, ZNF567, RHOC, C6orf62, CDH23, SH3BP5, SEC14L1, CRTAC1, DRAM2, DRC8, GNPDA1, RETREG1, COA6, LAMTOR4, GOLIM4, PSMD13, RIDA, BNIP2, CCDC92, PIP4P2, COPB1, CTSB, IPO4, TYW1B, CALCOCO2, SLC44A2, ORAI2, MGA, CBY1, STX1A, PTER, TAF6, ARSB, MITD1, TCEA3, PTRH2, ADCY2, MEAK7, SERPINA5, GLDN, ITGA1, RRBP1, ZNF717, UBL7, PRKD3, FGD5, DDX11, ZNF37A, PAX8, GGCX, COX4I1, IFT46, NBPF11, SERPINB1, TMEM141, ZNF738, ATP5PF, FEZ1, FRS2, GABPB2, CD82, SZT2, DBF4, RAD51B, ZNF84, CCNL1, SMPD1, HERC3, CFAP44, ANKRD36C, VPS53, PIGF, SNW1, CASP8, TTC3, ZNF276, DBI, PAM, DROSHA, AXL, DISP1, GALNT15, ERCC6L2, C19orf53, GRAMD1A, SNX24, SIRAL1, DDX41, CIMAP3, SMC2, MGAT1, EFCAB14, ABI3BP, IFI27L1, MSTO1, FNIP2, RSRC2, ZNF765, OS9, ADIPOR2, ZBED11, LRRC37A2, PLA2G4A, TDRKH, CDNF, WDR27, PIGL, BNIP3, TVP23C-CDRT4, MADD, NGEF, NDUFA3, TOPBP1, MKLN1, FN3KRP, CLN8, TMBIM1, DYRK3, COMMD2, ABCD4, WDR19, ABCA5, TMUB2, ME3, SLC35G2, DDAH1, MOK, WASHC3, MYSM1, ZBED8, ARHGAP24, RRP15, TCTN3, CLEC2D, ERBIN, FAH, PRMT1, ZNF217, DCUN1D4, SFXN2, MTA2, PGM2, TMEM106C, DPP4, PTPRS, GPATCH2L, MGRN1, SKIC3, SNU13, STPG1, TTLL3, TMEM18, OSBPL10, DCPH1, UBE2I, SGTB, BBS4, ZFYVE19, ZNF875, AKAP11, FYCO1, CD164, MECOM, CCDC158, ANAPC16, POLI, ELF3, POLL, NXF1, CLP1, COLEC12, SRBD1, PRPSAP2, NRP2, CASP7, SLC38A1, DNER, TMEM128, PCYT1A, SLC13A3, PLD1, PDHX, PPFIBP2, GOLGA8Q, ERICH1, CFDP1, TMEM175, MATR3, MPDZ, RAP1B, NDUFAF6, PVR, CNOT2, AEN, LZIC, LHFPL2, PILRB, GLIPR1L2, YES1, STK38L, ENTPD6, ZNF146, ZNF91, USP33, COG6, TRIM4, NUB1, CCDC122, ATP8B2, SCRN2, ALG14, COL10A1, SUN2, MEA1, ARHGAP12, LARS1, PPIP5K2, MYO5B, NUP50, SYNJ2, PREPL, NAB1, KRIT1, IL17RB, PRKCSH, TFIP11, ZNF438, AVPI1, PUS3, NEDD1, DPP7, ABCB9, OAS1, ZNF839, NIPA2, NT5C3B, SS18, RPS24, CMC2, ATF6, FPGT-TNNI3K, ATF1, RNF181, RPL17-C18orf32, SLC11A2, RASSF8, QPCTL, PARL, TPRA1, ZNF680, MRPL18, RNF8, AGO4, NAALADL2, SIRPA, SETD4, SUPT5H, FKBP7, TMED5, ZNF718, TMEM98, PLEKHG3, WWOX, CHI3L1, DUSP18, EFHB, GOLGA6L9, CRELD1, MTIF2, MRPS18C, FGF7, TRAF3IP2, POM121C, PRKRIP1, SHF, VNN2, AACS, MTRF1, BTN2A1, SCFD1, ZNF354A, PSME2, UVSSA, TUBB6, IFI16, DENND5A, SETD9, DCAF6, TM2D1, MTG2, PRKCD, RPL31, CLIC5, MATN2, LENG8, TRIM2, ADIPOR1, LRMDA, ZNF605, CPNE1, RCBTB1, MRPL44, ST3GAL4, RER1, ZNG1A, DUSP16, SDC4, MRPL51, WASHC2A, TGFB3, LCMT1, MRPS28, MCM3AP, COX14, UNC119B, GANC, SUMF2, RMDN1, DTX2, ZNF141, ALDH1L2, MIOS, SCAMP3, UBR4, ASPH, EIF3G, ZNF761, GPR108, PFKL, POFUT3, PRKG1, FAIM, FAM120A, NPC1, L3HYPDH, TRMT61B, SYNC, SDCBP2, PMM2, NACAD, RBL2, CDC42, AKIP1, C10orf143, NPDC1, APIP, N4BP2L1, MMAB, GEMIN6, ERAP1, ZNF25, POC5, MAD2L1, ADHFE1, NMRAL1, CENATAC, DNAJB6, ARL13B, ZNF160, CANT1, TEFM, BMP2, HMGCR, RBIS, ACADVL, TRIM26, PCNX4, ERC1, ZNG1B, TBC1D22B, NUDT2, RWDD3, RBM25, ECHDC1, ATXN2, VPS11, GSAP, SETX, ARIH2, MTCL1, LSS, RNF13, MPP3, LDLR, RBM19, FBLN5, KIF2C, TIMMDC1, IRAK4, GRB10, PHTF1, P4HA2, MARVELD1, SMC4, GTF3C6, DHRS1, NPIPB13, NLRP1, DUSP6, SH3YL1, SCMH1, HEATR5A, GHR, HMGN4, CCSER2, TVP23C, TMEM154, ARL16, UQCRH, AMPD3, EIF2D, DICER1, C1GALT1, PSMB8, SEC31B, EIF3M, MRPL27, HSPD1, MIB2, PIGN, GNPDA2, EBF1, MAPRE1, ZSCAN21, TPD52L1, CYSTM1, SLC2A1, GLCE, NDUFS5, ZNF419, DZANK1, HADHB, NSF, CAB39L, LGMN, PI4KA, CAPRIN2, ENTPD7, ERLEC1, BANK1, YWHAH, PXYLP1, ARID1B, ZNF577, ESPL1, ZNF397, ENGASE, SULT1A1, SRA1, PACRGL, RFWD3, NSA2, CPED1, RUFY1, RGPD6, HLA-B, POLR2H, SLC43A3, PPT1, STEAP1, POMZP3, RPL9, TNFRSF1A, GOLGA5, COA8, KLHL24, NUP107, USP8, NPHP3, FAM221A, ANKDD1A, CIP2A, ATAD2B, PARP9, GSKIP, HDAC3, CFH, ZNF439, PLA2R1, SLC35A3, NAAA, DYNC2I1, SAMD4A, MNMIP1, TGFBR3, WIPI2, NUP43, OLA1, PM20D2, CCDC82, PID1, R3HCC1L, NQO2, TTC12, EIF3E, SERGEF, AP2S1, MAN2C1, CNN2, MAPK8IP3, ATP5MK, PPFIA4, ZNF558, XRCC4, ACSL3, STXBP4, CYB5R3, CPT2, DZIP1L, FKTN, WIPI1, CCDC66, AKT3, NFE2L2, RNF144B, PLEKHA1, AHNAK, TIPIN, RNH1, NSFL1C, TBC1D17, MTERF4, TCP11L2, EIF4ENIF1, LRRFIP2, PLXNB1, PDCD5, RNF185, ZNF45, ARFIP1, WARS1, ZNF107, ZNF232, TBC1D1, DPY19L4, PRDM2, LDAF1, GABARAPL1, CD8B, TFRC, GPC5, ZSCAN26, SDHA, FAM47E-STBD1, FNDC4, DEMA1, TLR2, ITGAV, DEPDC5, DOC2B, ALS2, KCNMA1, ALDH3A2, CD44, MAPK8, POLA2, PLA2G4C, MT1G, TRPS1, POLD3, IL1R1, NSUN6, XAF1, TCTN2, BBS2, PNPLA8, SOD2, TRPT1, AMPD2, CFAP69, RWDD2B, STAT6, ZNF33A, ZFP91, RPLP2, ZBTB25, PTGR2, RUNX1, ERAL1, MROH8, NCAPD2, SBF2, GRK5, NUCB2, ALG8, YBEY, ALG11, TAF11, POLR1E, TPR, PLEKHM1, PLD3, DENND11, ANLN, INTS12, IKBKE, FIGNL1, POLR2J2, BMERB1, ALDH18A1, NUP88, CHST15, TIMM10, PWWP3A, TSGA10, TBCE, SMPD2, TMEM220, NOB1, TESK2, SGF29, LSM2, STAU1, C11orf24, CLIP4, PSMD7, LAMC1, C1QTNF6, MZF1, GALNT9, CENPU, UROS, NNT, TGIF1, STRADA, RMND1, TMEM237, SEC23B, GTF3A, KLC1, TKFC, DERL1, RBM23, EARS2, GBP2, LSM6, PIEZO2, CTSZ, CAMTA1, CBFA2T2, MRE11, AP3S2, CYP2R1, GSTT2B, FECH
